Source: Rummagene, which extracts columns of genes from supplementary tables. Genes are given as human symbols even where the study used another organism, and not in the table's order.

Genes (5): MC1R, MBL2, GCH1, OPRM1, NLRP3
Column: mmc1.pdf-7-Unnamed_0; mmc2.pdf-18-Unnamed_0

Paper: PMC13522796
